Paper: PMC12048349 (part 2 of 2)
Gene lists read by software from the paper's tables and supplementary files (Rummagene). Names were converted to human gene symbols, whatever the organism studied; row order is not kept.

Column: 41388_2025_3305_MOESM6_ESM.xlsx-GR_chromatome-Gene
Genes (572): NASP ZNF207 MACROH2A1 WDR5 TIGAR CARM1 DPF2 NUP98 PSME3 CSNK2A1 CSTF1 DDB1 FIP1L1 SF1 ANP32A SYK SET SRSF11 ACIN1 GTF3C1 CHORDC1 MEMO1 NUP153 KIF2A SUMO3 CLNS1A SRSF9 FBRS SBNO1 POLDIP3 DSP MED16 PEBP1 PSMA4 RCOR1 MED17 CPSF6 PPWD1 MED14 NUP58 TARDBP TOP2B ABHD14B YY1 MED27 EFTUD2 SNRNP40 HNRNPDL PPP2CB HDAC2 RBM17 MEF2C LDB1 FUS NME2 DAZAP1 ILF3 PA2G4 CHERP SF3B3 CREBBP WDR1 SORD RBM5 RPA1 DDX42 DNAJC8 XRN2 SON HNRNPL ARF3 DDX21 UBE2S CTBP2 PAX5 SKP1 YLPM1 CRKL SMC1A TPR DNAJA1 TCF12 RBM25 SF3B4 PNN RCC2 HSPA1A MYB AKR1B1 DSG1 PRDX6 BCL11A SSB POGZ PRPF31 TRRAP BRD2 LEF1 NCBP1 MTA2 MOB1B NUP93 PIAS1 SAFB RBM39 DHFR TAGLN2 HNRNPAB CUX1 KMT2D PSMA6 GBE1 ARPC3 DDX46 NUMA1 YWHAG FKBP5 MTPN MKI67 GLRX NCOA1 ANXA4 MED20 ESD MED25 LANCL1 CCT4 CBX3 OTUB1 PSPC1 DBNL SRM TOP2A SMC3 PIN1 NUP210 XPO5 ALDOA ZEB2 XRCC5 TRIM22 SUB1 MAT2B H2AZ1 UBTF SMC4 BCCIP NIPBL SMC2 RAD54L2 SMNDC1 PATZ1 BACH2 NME1 HINT1 ERG RBBP5 SND1 RSRC2 HMGB3 SUMO2 MED12 CAPZA1 CPSF3 ACLY CAND1 SSRP1 NUDT21 MED15 SAP30BP MCM5 PDCD6 ERH PAXIP1 BAG2 ANXA11 THUMPD1 UHRF1 RFC5 KDM3B APEX1 MCM6 RPRD1A ZHX2 CIAPIN1 MED1 LSM3 SMARCA2 NCOA3 ILF2 H2AC4 ACTL6A SNRNP70 U2SURP MATR3 DDX1 RNMT HSPA5 SMARCC2 TBL3 TKT AIP CLIC1 TBCA IARS1 AAAS PPIH UBA1 TRA2B DIS3 TEX10 RAE1 EEF1B2 POLR2B RERE TRERF1 RBBP7 FOXK1 TMPO RBBP4 ZC3H18 BANF1 RTRAF IRF2BP2 HBB MTHFD1 MED22 PAICS MED23 HNRNPUL2 SEPHS1 RTF1 SMARCE1 ARHGDIB POLD1 MAD1L1 NXF1 SART3 LUC7L2 WDR70 ATG16L2 CBFB UBE2M HSPA4 BCLAF1 DNAJC9 SNU13 PPP1CA DDX3X CCT5 PUS7 RFC4 VPS4B ACTC1 YWHAZ BUB3 NCOR1 PSMD9 EIF4H BCAS2 SNRPE U2AF2 EBF1 PBRM1 EP300 GATAD2B RNH1 SSBP2 DDX39A NUP50 PTBP1 ADSL ZMIZ1 CALM1 SRSF2 CDK9 ANP32E SRRM2 TPM4 SF3B1 CSTF2 TBCB DYNLL1 ZC3H11A KHDRBS1 SF3B6 SNRPD1 CASP10 GATAD2A FBL RIF1 FUBP3 NELFCD RAD50 FEN1 MED24 DEK GTF2I MBD2 GMFG EWSR1 LUC7L3 FUBP1 POLR2A SRP14 EZR OGT RBM12 CRNKL1 SYMPK FRG1 NRIP1 RCC1 PRPF40A NFIA FLI1 GLRX3 MEAF6 FN1 NCOR2 XRCC6 NOSIP TBL1XR1 ILKAP DNAJB1 MTREX TRIM33 DNTTIP1 RNF20 CDK6 TNPO1 MBD3 MED21 RNF40 ADAR SMARCA5 AKR1A1 SMARCC1 TRIM28 BRD4 YWHAQ PPIL3 TXNDC17 PRPF6 JUP MYL6 ARID1A TCF4 ELAC2 CSNK2B ELF1 LTA4H SMU1 NUP205 NELFB DUS3L DNTT NELFA LDHA RBM10 FAM50A DDX17 PSMA5 BCL7A NSUN2 CHD4 DHX15 RNPS1 ISY1 TERF2IP USP5 CDK2AP1 SMARCD2 CCAR2 PDS5A TRA2A TFAP4 NAPA HMGB2 THOC6 DNAJC7 CARHSP1 TCF3 AKAP8L XPO1 NCBP3 CDC5L CHD1 MRTO4 DCAF7 TXN NCBP2 GTF2B NANS SF3A1 RB1 RPRD1B SNRNP200 NR3C1 THRAP3 TIA1 SUPT5H SYNCRIP MCM3 MED10 RBM8A CHTOP NAP1L1 USP11 ALDOC TPI1 RECQL MED4 USP39 TRIM24 TLN1 PLRG1 IKZF1 ACOT7 KDM1A SNRPB PRKDC TIMELESS CPSF2 TTLL12 RBM14 RXRB MPP1 SMARCB1 WDHD1 PPM1G SAFB2 SUGP1 PSMA7 MCMBP HDAC1 CSE1L KDM6A IFI16 SNW1 SF3B2 ACP1 CBFA2T3 CTBP1 FOXP1 SIN3A WBP11 TLE4 PRMT1 RANBP1 NDRG2 NELFE WDR18 TCEA1 GSTP1 PPP4R3A RBM4 SNRPA1 TAF15 STK38 XPOT PFDN6 MCM4 HNRNPH2 PNP NCOA2 CPSF1 CTNNBL1 PABPN1 WRNIP1 NUDC SRRT LUC7L CIRBP FLG2 GDI2 U2AF1 HNRNPUL1 STIP1 GMPS USP7 GTF3C3 PFDN2 SNRPD2 PCNP HCFC1 ZNF326 MCM7 AHDC1 PSIP1 DNMT1 SF3A3 CSTF3 RPA2 SRI PEF1 SREK1 ADNP API5 MAGOH ASH2L MRE11 IK RBM22 C11orf98 SUPT16H PRP4K SRSF10 DHX16 PRPF4 TUBB2A NUP54 DOK3 TCL1A GRB2 CDK11B PGD NCOA5 DDX47 RUNX1 PCNA DDX23 CBX5 MYL12B WDR82 HDGF RAVER1 CPNE1 MEF2D PUF60 H3C1 TALDO1 RPA3 DR1 FERMT3 RBM42 GTPBP4 ARID1B SMARCD1 HAT1 MTA1 NPM1 FANCI NUP35 PRPF8 CPSF7 ZNF217 FKBP3 MAT2A SART1 STMN1 NUP107 RPRD2 PPP5C SARNP CCNT1 IRF4 SMARCA4 CDK1 RUVBL2 ST13 UBXN1 RALY ETF1 GALK1 IRF2BP1 UBB TCERG1 NUP155 KPNB1 YWHAE QRICH1

Column: 41388_2025_3305_MOESM6_ESM.xlsx-GR_Dex-induced_chromatome-Gene
Genes (469): MRE11 DDX46 TRRAP PNP GTF2B PPM1G PSPC1 KIF2A DDX47 RBM22 SMARCC2 DEK CPSF1 NUP50 NOSIP PRP4K DNTTIP1 CLNS1A RPRD2 IRF2BP2 ISY1 SART3 KHDRBS1 POLR2B FOXP1 DNTT YWHAE WDR70 DYNLL1 FBRS DDX17 SMARCD2 RBM5 WDR18 MED14 FEN1 TIMELESS SMC1A CAND1 ERH SYMPK NCOA1 RAD50 NXF1 THRAP3 RBM14 SRRT ACIN1 RIF1 WRNIP1 PUF60 RCC2 TAF15 SMC3 RBM39 GLRX USP7 RBBP5 ZNF326 LEF1 ZEB2 TOP2A ZNF217 MYB TBL3 RBM8A ARID1A HNRNPH2 MPP1 NUP107 POGZ NCOA2 CBX5 EWSR1 TIA1 EP300 RPRD1B USP11 PSME3 ANXA4 NRIP1 CPSF7 RCC1 NME2 C11orf98 MAD1L1 IKZF1 PPP4R3A SNRNP40 PATZ1 LUC7L3 CDK6 ZNF207 ZC3H11A PABPN1 FUBP1 EFTUD2 WBP11 RPA1 TRERF1 TKT SF3B2 DUS3L NCOA5 HNRNPAB PRPF4 PAXIP1 RB1 AKR1A1 DR1 CHTOP NCBP2 SSBP2 THOC6 TCF4 POLR2A NELFB SF3A3 CHERP PRPF8 HNRNPDL KMT2D TFAP4 FIP1L1 IRF2BP1 GMPS FOXK1 SET TBCB FAM50A UBA1 PCNP CRNKL1 LUC7L2 NSUN2 ERG HDGF XRCC5 SIN3A RUNX1 MKI67 FUBP3 MTREX XRCC6 DPF2 ASH2L TALDO1 ESD RTRAF STK38 ARID1B POLD1 HNRNPUL1 ACP1 MCM3 ZMIZ1 PCNA SBNO1 NASP RBBP4 MED12 LDB1 ADNP TCF12 SART1 AHDC1 IK RNF20 TEX10 HMGB2 RECQL BRD2 HDAC2 CBFB NELFCD GATAD2A NELFE CPSF3 SMARCD1 TCF3 YWHAZ RPA3 ELF1 PDCD6 GTF3C3 SNRPD1 SYK GMFG SUPT5H PRMT1 YY1 SARNP SRSF11 MEF2C NPM1 SMU1 NIPBL CTBP1 NANS IRF4 DOK3 CDK11B SMARCC1 MED23 NCBP3 DNAJB1 CUX1 CHD4 HNRNPUL2 SMARCA5 TCEA1 CSTF1 DCAF7 SON DIS3 XPOT BCLAF1 NELFA MED10 SAFB SNU13 NCOR1 MED15 ZC3H18 PPP1CA MCM7 MRTO4 RSRC2 YLPM1 CCNT1 PIAS1 UBTF GTF3C1 PPIL3 TXNDC17 RNMT HAT1 MED22 SUPT16H PSIP1 DHX16 SUMO2 RAD54L2 MED17 HMGB3 CTNNBL1 CALM1 AKAP8L SMARCA4 ANXA11 SUB1 PDS5A OTUB1 POLDIP3 SUGP1 ELAC2 MACROH2A1 MED25 BCCIP ZHX2 XPO5 ANP32E GATAD2B KDM3B TLE4 SRSF2 GTPBP4 FANCI CREBBP PPWD1 DDB1 TPI1 CPSF2 CDC5L SF3B3 PSMA5 H2AZ1 CIAPIN1 SMARCB1 SRSF9 CDK9 NUDT21 RPRD1A GTF2I ILKAP CSE1L RFC4 SF3A1 WDHD1 PEBP1 ILF2 CHD1 SMARCE1 NCOA3 SSB DHX15 SF3B6 RAE1 ILF3 SRRM2 PNN SREK1 MAT2A GBE1 PRPF31 SRP14 EBF1 BCL11A PLRG1 TBL1XR1 CSTF2 RBM17 KDM6A NFIA USP5 MAGOH MED21 SNRPD2 SNW1 EIF4H RBM42 MED4 SSRP1 RBM10 TRIM24 WDR5 U2AF1 PSMA6 CSNK2A1 NCBP1 CCT5 PPP2CB CARM1 BCL7A UBE2S VPS4B BANF1 PTBP1 UBXN1 PUS7 RBBP7 RERE SNRNP70 APEX1 SRM MBD2 DDX21 ACTL6A RTF1 OGT NAPA SRSF10 BCAS2 CSNK2B MCM6 NCOR2 BRD4 TRA2A IFI16 RNPS1 PAX5 SNRPA1 LANCL1 PRPF40A BACH2 NUDC MEAF6 TRIM33 RPA2 API5 U2AF2 TARDBP TTLL12 DAZAP1 DNAJC7 CBX3 XRN2 FBL MTA1 MED1 ARHGDIB MED24 CTBP2 TERF2IP RNH1 RBM25 ADSL TMPO LUC7L NUMA1 H3C1 RCOR1 CSTF3 MTA2 DHFR ARF3 PEF1 LTA4H CDK2AP1 TCL1A MED27 TRIM22 MCMBP AKR1B1 QRICH1 MED16 U2SURP CPNE1 ANP32A SF3B4 PSMD9 CDK1 SAP30BP PSMA7 HSPA4 PBRM1 DDX23 TOP2B SNRNP200 GRB2 PRPF6 SKP1 DNMT1 YWHAQ CRKL NDRG2 HCFC1 DNAJC9 FLI1 HDAC1 SF1 RFC5 HNRNPL TRIM28 RXRB USP39 CARHSP1 SEPHS1 MCM4 PPIH SAFB2 TCERG1 MAT2B UHRF1 DNAJC8 DDX42 MEF2D SRI SF3B1 DDX39A RAVER1 TIGAR MBD3 RNF40 HINT1 BUB3 RBM4 MEMO1 ADAR PRDX6 SNRPB CCAR2 KDM1A MCM5 CPSF6 SMARCA2 RBM12 CIRBP PIN1

Column: 41388_2025_3305_MOESM6_ESM.xlsx-SUMO23_chromatome-Gene
Genes (1359): PHAX CWF19L1 INO80 UBA2 PAPOLA SLC4A1AP TERF2IP PSMA5 GDI2 SAE1 CHERP NEDD8 ZNF777 CDC37 EXOSC2 SSBP2 CENPC ZNF296 ZBTB44 HMGN2 DAXX FUS MYL6 ZEB2 NSD1 SNRPE PSMA2 GMPS ANAPC4 STIP1 AHSA1 YWHAZ DCAF1 KIF4A L3MBTL2 CDK9 SMU1 NELFA MMS22L BLM FKBP5 HMBOX1 PCNA PSMD2 SMARCA5 UBQLN4 BRAT1 LDHA NUDT16 MAK16 TRMT112 TAF15 NAMPT HMG20A LRWD1 FKBP3 PSMD9 SF3A3 DNAJB1 DNAJB6 CDC27 MGA THOC3 CDC5L MAPRE1 IGBP1 SMC4 KDM3B GART PSPC1 EIF4H PLIN3 MCM6 CUX1 PPP2R2A RNPS1 KDM3A FAIM SMC1A RBBP4 PDLIM1 HSP90AA1 MYBL2 TSN HNRNPL MCMBP PDS5A ZNF24 DNAJC17 CBFA2T2 TOP2B LYPLA1 RAE1 RPA2 COPS4 XPA KIF2A GRB2 KHSRP MSANTD4 FIP1L1 POLR3C CSTF2 MEF2D PMF1 RTRAF DHX37 TRMT1L POLA1 ANAPC2 ILF3 PNN NR2C2 CTBP1 ZNHIT6 UBE3A EIF4A3 DCUN1D5 CBX4 RBPJ SMC3 ZFAND1 ETV6 UBXN7 ARMC6 SMARCA2 POTEJ KAT14 CREB1 ZNF143 DNMT1 PHF6 NSD3 ASF1A FDPS ZNF646 DIS3 SUPT16H GLRX3 NOSIP NRIP1 PPWD1 VBP1 EEF1D EXOSC10 MAP2K3 PIAS2 INTS11 CUL4A NHP2 RSRC2 POLR1F RBBP8 CARHSP1 ZHX2 PLAA ZNF639 ACTL6A PTPN6 DHX40 GTF2I CHD4 NSMCE4A ZNF280C GBP4 SCAF4 PSMD11 ILF2 TBCB ZBTB12 TTLL12 CSNK2A1 COPS3 PSMC2 POP1 GTPBP4 PSMD13 HNRNPA3 SSB SHPRH PSME3IP1 DNAJC8 PRIM1 EPC2 VCP SMNDC1 HDAC2 PPIH WDHD1 ZMYM3 H2AZ1 TRA2B PRPF40A PSMD4 HNRNPAB TUBB3 MLH1 PRPF3 DDB2 EXOSC8 RCOR1 GNL2 CCAR1 CLTC POLM PRPF4 RBM8A PCGF6 PRP4K PSMA7 LSM4 RIMS3 EP300 KDM5C CPNE3 OSTF1 YWHAH DBNL SQSTM1 HLTF SUGP1 SIN3A UTP4 U2AF2 EHMT2 PFDN1 SEPHS1 DDX46 MORF4L1 CENPV FKBP1A XRCC1 ACTR2 RNH1 SDCBP SFPQ MAT2A PPIL4 MORC3 CHD9 MED1 CDCA2 FUBP1 TRIM33 SNRNP70 SUGT1 PEF1 RTF2 EIF3A PFDN4 ZBTB37 TIA1 CUL1 VPS4B NUP50 POLR3A TTC5 EFHD2 ORC3 STRAP SAP30 ANXA4 SNRNP200 SMARCAL1 DCAF16 IPO7 FOXP1 DHFR INTS4 TMEM59L DFFA AKAP8L PUS7 EEF1G SMARCA4 PRPF19 RTCB CSNK2A2 RUVBL2 DDX17 EZH2 PTPN2 NACC1 RAVER1 GTF2IRD1 HELLS BCLAF1 ADNP2 INCENP KIFC1 EIF3B H3C1 PSAT1 UCHL5 H2AC4 FLG2 MRE11 PPP1R8 NSUN5 RNASEH2C NCBP1 PRMT1 EIF5A CSTF3 RUVBL1 SKP2 RBM26 PTPRE PAFAH1B3 SYMPK SMARCB1 CSE1L WAPL RNF113A CFAP20 CBFB TPR PHGDH SORD ING3 ERH HMGCS1 XPO1 AKR1A1 MTA2 STEEP1 DDX41 ARPC4 HDAC1 TRIM27 RCC2 MSL2 TFAP4 LIN54 ASH2L LUC7L2 DIDO1 PTBP1 MAPK14 USP48 ATRX SRSF10 ZNF280B KDM5A RRM2 RBM42 ZBTB1 OTUB1 GINS2 ZBTB33 WDR18 AHCY AKR7A2 MBD3 AHDC1 BAG6 SMARCC1 PGK1 RCOR2 NAPG G3BP1 HNRNPUL2 SSU72 PRPF6 ZNF512 PPP4C RNF20 BUB3 ZBTB10 HIPK1 YARS1 CDC40 STK38 PES1 ZNF687 POGK POLR2A XPO5 ACP1 CYRIB CDK1 SMAD1 CCT3 SDAD1 SF1 TDG CHAMP1 RPA3 MBIP RECQL BCL7A RPUSD2 MDC1 TAF6L EIF1AY SMS RBBP5 NUP133 PRPF31 ZHX1 YEATS4 LSM3 SNRPB COIL REPIN1 CASP10 ZNF496 RBM14 ARID4A EWSR1 NBN CHRAC1 PDCD4 FAM111A EED MOB1B GTF2H2 SRSF3 GTF3C3 JPT2 HNRNPH2 FERMT3 EPC1 DOK3 CUL2 PPIL2 SF3B2 DPF2 RSF1 UHRF2 POLD1 USP22 CDCA8 SKIC8 BRD2 DHX38 NUDCD2 GTF2H1 API5 NSD2 RBM4 TOP2A EFTUD2 ACLY PSMC5 THOC2 SF3B4 SAFB2 KIN ZNF202 YWHAE ESD CDYL CASP2 ATP2A2 DIMT1 RNGTT COPS6 TERF2 WBP4 HSPA1A UBE2T KNL1 SLX4 BCCIP SUMO2 KMT2D CIZ1 NSMCE1 DHX16 SP100 CCT4 CACTIN MED23 CCAR2 NASP THOC1 RNF111 DNTT BACC1 ZPR1 PSMA1 USP7 ZZZ3 PATZ1 NAT10 CDC45 TAF7 DDX56 PSMB2 DNTTIP1 ANP32B LEF1 IKZF2 PFDN6 RCOR3 UBE2S EIF3K GNL3 TADA1 NME1 ATF7 EBF1 GABPA UHRF1 GAR1 APTX MPP1 GTF2H4 DHX9 WDR3 RREB1 GLRX POLR3E GSTM1 LRIF1 CHD1 MTA3 VAV1 GSTO1 RBM33 RBM5 ATAD2 ANAPC7 UCHL3 OARD1 CCT8 MYB PPP2R5D PBRM1 UBE2N SF3B6 CPSF7 GPS1 PCNP MTREX SRSF1 UIMC1 NSFL1C NPM1 GINS4 EHMT1 WDR5 WTAP TCERG1 MLLT1 TXN TCOF1 ZBTB43 DUS3L TFIP11 SUB1 HNRNPDL IFI16 U2AF1 RPRD1B NOP56 BCOR SRSF9 CRKL RFC4 CIAPIN1 NSUN2 VTA1 SAAL1 LUC7L DDX3X TRIM28 NAPA MIER1 POLD2 TBCA VRK3 FOXP4 MBD1 METTL3 AURKB SLFN11 CHD3 GPI SARNP ZNF217 SYK SMARCD2 CDC23 CAND1 POLR2H ENSA ORC4 RARS1 RAD54L2 LIG4 EIF3I RAD51C PRDM2 SRI LUC7L3 CENPB POLR3B ID4 GMNN IRF2BPL PDS5B DNAJA1 PUS1 GINS3 MORC2 ARL14EP IQGAP1 PAICS THUMPD1 NCBP2 MCM4 MTA1 SAMD1 NT5DC1 HCFC1 MCM7 ABCF2 COPA TCF3 UBB KPNA1 ZMYND8 DKC1 QDPR TCF12 CSNK2B FBRS SRP14 IPO5 PIN1 PFDN5 IRF4 CHD7 FABP5 UNG XRCC6 FOXJ3 POLR2E C8B NANS SMARCAD1 PIAS3 NUP93 SNRPD2 HSPA5 RNF40 CMPK1 SMN1 INTS13 ERCC3 SRSF5 CDC73 SRRM2 GRHPR BUD31 ZNF581 SUPT5H CBX5 HIRA HPRT1 HIRIP3 ORC5 BOLA2 ILKAP ABHD14B ARID4B ORC2 THRAP3 USP14 DDB1 HNRNPA0 TPM4 VAV2 TMA16 ADSS2 ASF1B RPRD1A GLOD4 ALDOC ZC3H8 SMC2 RAD18 UBE2M ZNF274 INO80C CSK PPIL3 TPX2 CPSF6 WIZ TRIM24 RNASEH2A THOC7 NELFE EIF3M OGFR TSLIG3B TBL1XR1 RBM39 IKZF3 PPP1CC EZR FBXL12 GATAD2B FRG1 ARHGDIB ZNF362 HTATSF1 FANCI ARID2 MAPK1 CPNE1 TRIM22 ZNF518A ZNF770 TIGAR CDK2 AIP CBFA2T3 DPY30 PHF11 RIC8A WDR74 CDCA7 AKR1B1 PAXIP1 CGGBP1 ZNF106 CTR9 ZBTB40 NELFCD BOP1 MCM10 ERCC4 SRRT SRM KDM2A TCL1A RAD50 PSMC4 ARID3A FTO PRPF8 ZGPAT MAD2L1 PIAS1 MCRS1 ZNF326 TBR1 U2SURP PCLAF LAP3 MNAT1 WDR70 IFT25 KIF22 ZNF292 NARS1 MDH1 THAP11 SON GTF2F1 SND1 L3MBTL3 SMARCE1 ANP32A KHDRBS1 ACTR8 PRPF38B ADAR BAZ1B RBM25 RERE INTS1 KAT5 CBX3 ZNF384 ZC3H11A SAFB HMGB2 IWS1 INTS14 TCF4 RACGAP1 ZAP70 HP1BP3 RBBP7 CTCF PPME1 ELOA HMGB3 PCF11 PPP1CA ENY2 RBM4B LDHB HSP90B1 RBM17 ATIC UBE2E1 CCNA2 PRKDC ADH5 RFC3 ZNF280D ST13 CWF19L2 UBR7 NCOA3 OSGEP PAFAH1B2 YEATS2 DHX15 TLN1 TMPO ELAVL1 PAX5 TKT TARBP1 GBP7 RBM15 ZSWIM9 BCL11A DCTD PPP2CB PDCD6 PPP4R3A DCAF7 TPI1 COPS2 CPSF1 PSMB1 TAF9 WBP11 KIAA1958 KIF20B MBD2 SLF2 FLI1 NUP107 IDI1 PSMB3 USP5 CDK6 PSMB6 MSI2 NOP2 RANBP2 PDCD5 QRICH1 RING1 UBE2L3 KIF23 MAX XAB2 PSME2 CCS KPNA2 MYL12B TRA2A SF3B1 KRR1 MDN1 RAD21 ZC3H18 MEF2C EIF2B1 CHMP4B SMARCD1 BARD1 SMARCC2 NAP1L1 SNRNP40 SRRM1 TK1 RFC2 POLR2B CHAF1A HSPBP1 UGDH NPLOC4 GCN1 PEBP1 USP11 CHTOP NOP58 ATXN10 SETDB1 KPNA6 UBA1 NUDT4B CLIC1 SF3A1 MEMO1 BPNT1 PIAS4 KDM2B PMS2 NLE1 TCEA1 GET3 HSF1 RB1 CACYBP KANSL3 NACA MED4 POLDIP3 SRCAP PABPC1 GBE1 CPSF3 SMC6 ZNF121 PSMD3 SERBP1 TIMELESS DDX1 PHF8 YWHAQ MPG DTYMK DHX8 YWHAG UBN2 YWHAB YBX1 RCC1 TDP2 PLK1 CHEK1 HOMEZ MIF INTS7 ZBTB2 PPP2R1A FARSB RMI1 SLX4IP IMPDH2 SPIN1 HNRNPH3 ERG NIPBL EEF2 CALM1 VARS1 HINT1 RBM3 GLYR1 ADNP ACOT7 ABCE1 IRF2BP1 UFD1 XRN2 STAT1 CCT5 TRMT6 JUND BRD3 HEXIM1 PSIP1 MBTD1 SNU13 NOL4L RNPEP CCNT1 BEND3 NIFK TAF10 AIMP1 BRD8 ZBTB21 SNRPF TONSL WDR1 TARS1 UFM1 DNTTIP2 YY1 MKI67 GEMIN4 EIF3L ZNF608 DNAJC9 CAD RALY GTF3C2 SPINDOC PCYT1A OGT RBM22 PARG TLE4 HAT1 DMAP1 RTCA SATB2 POLE3 KAT8 PSME1 ZNF830 SMC5 WDR4 GATAD2A NUDT5 NOLC1 E2F6 PLRG1 CAAP1 DDX47 PHF14 MIS12 NCF4 CZIB POGZ ACIN1 MATR3 KPNB1 BBX PSMA6 NCOR1 GSTP1 PHF10 STAG2 WDR82 UBXN1 CIRBP TNPO1 ZMYM2 ZNF644 ELAC2 SNRPD1 INTS10 HIC1 PFDN2 TOP3A DDX39A TARDBP SETX PSMA4 UCK2 ZMYM6 RXRB ARID5B UBTF SIRT1 SIMC1 CNDP2 RANGAP1 PRDX6 PAFAH1B1 NXF1 CD2BP2 RIF1 LCP1 PGD CAT ETF1 MAGOH KAT7 PSMC1 CDK11B LMNB1 CHD8 PHPT1 POLE SEPTIN9 UTP14A RAC1 FBL ZNF281 AQR RNF2 RFC5 NUMA1 PPP1R7 PHIP NME2 GRWD1 BPTF LRRC4B GTF3C1 SMCHD1 LIN9 ZNF207 STAT3 FEN1 TP53BP1 ATAD2B SBNO1 POLR3D RFC1 ERI1 HDGFL2 PCMT1 PCIF1 PUF60 SSRP1 TADA2A SET SRSF6 NIT2 LEO1 PFAS IKZF1 ATG16L2 H1-10 ZBTB25 CDCA7L ZBTB39 FAM50A KDM6A H2AX PIN4 WDR77 POU2F1 CORO1A NCAPD3 CSTF1 POLR3F EMSY F10 LARP7 SRSF7 INO80E MCM5 ELOC NCAPG GLO1 BRD4 CDC20 GPATCH11 HMGB1 DDX42 GALK1 GTF3C5 PDCD6IP MED12 VRK1 PRPF38A PSME3 DEK MACROH2A1 PABPN1 ARIH1 TRRAP PAPSS1 ZNF451 TTC9C CREBBP PDE12 MCM2 SUDS3 DNAJC7 WDR36 CTBP2 EIF3F ZNF592 PDAP1 PML CUL3 RNF169 PAK2 NFATC2IP PSMA3 RESF1 TALDO1 TXNDC17 PPP1R10 MAPKAPK2 RLF ACAT2 SIN3B STRBP STMN1 BACH2 ANAPC5 XPOT MAT2B ENO3 MEAF6 PSMB4 SUZ12 SNW1 ELF1 MFAP1 TRMT1 FANCD2 RUNX1 SART1 POLR1C CENPF EXOSC9 ANXA11 MRGBP BYSL ARF3 CBR1 DUSP3 NCBP3 PSMC3 SF3B3 TP53RK SRSF2 TYMS GMFG HEATR3 HSPH1 FAM107B ALYREF POLD3 NCOR2 RBM10 IK CDK7 ZNF445 CHAF1B SUPT20H PAF1 C9orf78 PA2G4 ATF7IP SART3 SRBD1 HLA-B DARS1 DR1 EIF1B SREK1 USP39 DDX23 EP400 LANCL1 PPID EIF2S1 ANP32E TSEN34 COMMD3 HSPA4 TBL3 TLK2 ZBTB5 PNP PRIM2 THOC6 CAPZA1 RBM12 CAPZB PSMD5 NELFB UBE2I SNRNP27 BCAS2 C11orf98 WDR12 KDM1A PRCC NFRKB INTS2 KDM5B CDK2AP1 NCAPD2 BANF1 NSMCE3 CARM1 PMM2 SUMO3 ARID1A FASN DAZAP1 RAB7A HNRNPUL1 BRD7 LIG3 LRRC40 TSR1 HDGF LDB1 RAB10 CRNKL1 SRSF11 CCDC97 MTHFD1 SKP1 TPM3 WRNIP1 ANXA6 NONO NOP9 TXNL1 TOPORS NAF1 IRF2BP2 MCM3 DYNLL1 PARN ZBTB9 SPAG7 GTF2E2 RNMT NDRG2 PPA1 EEF1B2 RTF1 ISY1 CTNNBL1 CPSF2 HNRNPM NUDC GTF2F2 POLR2C STAG1 APEX1 NUDT21 SAP30BP BAZ1A GON4L DOHH DDX49 FOXK1 UBR5 SNRPA1 LTA4H ZBED1 ARHGDIA SCML2 RNASEH2B SUPT6H MTPN GPKOW BANP SETD1A PRMT5 GTF3C4 ZMYM4 INTS6 DDI2 ESRRA ADSL RPA1 GNL3L GTF2B TAGLN2 ZNF148 PSMG1 XRCC5 ARL6IP4 ACACA SAP130 RBP1 PITPNB EXOSC7 GINS1 PPM1G MRTO4

Column: 41388_2025_3305_MOESM6_ESM.xlsx-GR_and_SUMO23_shared_chromatome-Gene
Genes (522): CDC5L TXNDC17 THUMPD1 RERE PAICS UBA1 CHD1 DHX15 CAPZA1 CDK2AP1 PSIP1 UBTF SMARCC1 SMU1 GMPS YWHAE RCOR1 RAD54L2 LTA4H CRNKL1 NCOR2 POLR2B PSPC1 SUGP1 PPP4R3A MTA1 TFAP4 FBRS IRF2BP1 SNRPB HNRNPDL ARF3 LANCL1 RB1 PRPF31 PGD DBNL BCL7A SRSF11 CTNNBL1 CSTF1 TBL3 WDHD1 DUS3L TAF15 FOXP1 AKR1B1 MBD3 SARNP NCBP1 CAND1 NME2 SNRNP40 FKBP5 API5 SF3B2 IRF4 EZR NCOR1 BCL11A PEF1 ZHX2 DNAJA1 CDK1 SAFB ADSL EBF1 AKR1A1 CIRBP RAE1 BUB3 RBM5 NCOA3 H3C1 U2SURP NUP93 SRSF9 LDB1 ANXA11 DDX42 CLIC1 TPI1 CDK6 PEBP1 ACP1 DNAJC9 ANP32E SBNO1 DDX47 PSME3 DDX1 PCNP NSUN2 TAGLN2 SNRNP70 DAZAP1 PPM1G NRIP1 IK SNRPE MCM5 MCM4 PAX5 CIAPIN1 NDRG2 UBE2M NELFB TRIM28 ILF3 MACROH2A1 ZNF207 TBCB KPNB1 YWHAZ AHDC1 SSBP2 RNMT NUMA1 RFC5 RBBP7 PRP4K SART3 AKAP8L KDM3B SET ZNF326 SF1 SSRP1 SMC3 SRP14 GDI2 DOK3 XPOT SUMO2 BANF1 TKT SRI DHX16 YY1 CASP10 ADAR MEMO1 ARHGDIB PABPN1 PRPF40A CCAR2 TNPO1 FRG1 ETF1 DHFR SART1 SAP30BP RPRD1B STK38 ZC3H11A U2AF1 CPNE1 SNRNP200 EP300 NOSIP HMGB2 RBM8A SMARCC2 TLE4 GRB2 TXN BRD2 RAVER1 UBE2S MCMBP RNH1 MYL12B RBM42 STIP1 TPR TCF3 UBB SRSF10 FANCI POLD1 SMARCD1 NUDC RFC4 PFDN2 OGT PRDX6 DNTTIP1 TMPO PUS7 NELFCD LUC7L MAGOH TIMELESS HNRNPL MTREX RCC2 CHTOP WBP11 SON CPSF7 CSE1L VPS4B RNF40 ALDOC POGZ CCT4 MPP1 NIPBL PA2G4 OTUB1 RIF1 BCAS2 TRIM22 TRA2B CBX3 DIS3 HNRNPH2 EEF1B2 MRTO4 LEF1 CSNK2B NME1 PATZ1 CBX5 FEN1 PAXIP1 ERH UBXN1 PPP2CB ILKAP ZNF217 NXF1 HDGF BACH2 RTF1 SRRM2 BCLAF1 POLDIP3 YWHAG THOC6 TRIM24 USP7 STMN1 APEX1 WDR1 TCF4 MKI67 RALY QRICH1 SKP1 CHERP SEPHS1 GTF3C3 GSTP1 DNAJB1 TTLL12 DNAJC7 XRN2 LUC7L2 SMARCA2 HMGB3 PPIH U2AF2 TALDO1 USP39 HNRNPUL2 CTBP2 NCBP3 SRM PSMA4 PUF60 RBBP5 ERG WDR18 GTF3C1 NELFA RUVBL2 RPA1 HDAC2 CHD4 PIAS1 SF3A3 PIN1 RAD50 MCM7 RTRAF RECQL GMFG TIGAR TBCA USP11 PRPF8 ADNP YWHAQ GTF2B ABHD14B KDM1A DNAJC8 EFTUD2 MCM3 PRPF4 CTBP1 RCC1 PDS5A HNRNPUL1 PTBP1 ZC3H18 SSB ST13 TARDBP PSMA7 DDX23 FUS RPA2 CPSF2 TCF12 GATAD2B HSPA4 MYB SIN3A DDX3X SYMPK HNRNPAB C11orf98 XRCC6 GATAD2A DNMT1 CARM1 CCNT1 CSTF3 ILF2 CSTF2 BRD4 MEF2D SF3A1 SMARCE1 CALM1 TOP2B POLR2A PPWD1 ARID1A NASP MED12 ISY1 HDAC1 SYK XPO1 CPSF6 LUC7L3 EIF4H GLRX MYL6 NAP1L1 RXRB HCFC1 IRF2BP2 TRA2A DR1 MEF2C TIA1 TRIM33 CCT5 DPF2 WRNIP1 DDX17 MTHFD1 RNF20 TCERG1 SF3B4 TERF2IP RBM10 LSM3 NELFE NUDT21 CDK9 TLN1 DDX39A SMARCB1 XPO5 GLRX3 NPM1 KMT2D PRMT1 CPSF3 NCBP2 SNU13 SUPT16H SMARCA5 FOXK1 EWSR1 TRRAP RPA3 FLG2 MAT2A SF3B1 PSMA5 MED4 SUB1 ESD ASH2L ACLY MATR3 IFI16 SORD ATG16L2 FBL WDR82 CRKL THRAP3 PRKDC SNW1 KIF2A CUX1 NUP107 RBM4 SNRPD2 AIP SREK1 RPRD1A SNRPD1 MEAF6 FLI1 NUP50 ACIN1 NANS ACOT7 HINT1 SAFB2 FERMT3 DNTT SMC1A FAM50A PNN MBD2 MED23 PDCD6 SMARCA4 RBM22 TCL1A SF3B6 PSMA6 RSRC2 RUNX1 DYNLL1 ELF1 SNRPA1 MOB1B PPIL3 PBRM1 SUPT5H SMC4 DDB1 H2AZ1 CDK11B SF3B3 CSNK2A1 CBFA2T3 IKZF1 CARHSP1 ZEB2 PPP1CA GBE1 PFDN6 GTPBP4 RBM25 SRSF2 SMNDC1 CPSF1 MCM6 TOP2A BCCIP MRE11 SMARCD2 GTF2I ACTL6A NAPA SUMO3 PRPF6 CBFB FIP1L1 DDX46 PCNA CREBBP MTA2 FUBP1 H2AC4 FKBP3 XRCC5 UHRF1 PSMD9 DEK WDR5 TBL1XR1 HSPA5 MAT2B WDR70 DCAF7 RBM17 TCEA1 ANXA4 SND1 RBM12 KDM6A RBM14 USP5 RBBP4 SRRT LDHA PLRG1 RNPS1 ELAC2 HAT1 HSPA1A TPM4 MTPN MED1 GALK1 SMC2 PNP RBM39 KHDRBS1 ANP32A
